Paper: PMC4016134
Source: Rummagene, which extracts columns of genes from supplementary tables. Genes are given as human symbols even where the study used another organism, and not in the table's order.

Column: NIHMS538716-supplement-2.xlsx-SuppTable1-NSCLC-SelectorDesign-Genomic_region
Caption: which recurrent mutations have been identified. To design a selector for NSCLC (Fig. 1b, **Supplementary Table 1**)
Genes (138): ACER2, ADAMTS12, ADAMTS16, ADAMTS20, AK5, AKR1B10, AKT1, ALK, AMOT, ANKRD30A, APC, ASTN1, ATM, ATP10B, BRAF, BRINP3, BTRC, CACNA1E, CD5L, CDH18, CDKN2A, CNGB3, CNOT4, CNTN5, CNTNAP5, COASY, COL19A1, COL25A1, COL5A2, CSMD1, CSMD3, CTNNA2, CTNNB1, DHX9, DPP10, EGFR, EIF3E, EPB41L4B, EPHA3, EPHA5, ERBB2, ERBB4, EXOC5, EYA4, F9, FAM135B, FBN2, FGFR1, FGFR4, GALNT13, GATA3, GFRAL, GKN2, GRIA3, GUCY1A1, HCN1, HGF, HRAS, IL1RAPL1, INHBA, ITM2A, KDR, KEAP1, KLHL1, KMT2C, KRAS, KRTAP5-5, LRP1B, LRRC2, LRRC7, LTBP1, MAP2K1, MDGA2, MET, MRPL1, MYH2, NAV3, NF1, NFE2L2, NLRP4, NOTCH1, NRAS, NRXN1, NTM, NTRK1, NTRK3, OBP2A, OCA2, OR2T4, OR4A15, OR4C6, OR5L2, OR6F1, PDE1C, PDE4DIP, PDGFRA, PIK3CA, POLDIP2, POLR3B, POM121L12, POTEG, PRSS1, PSG2, PSG5, PTEN, PTPRD, PYHIN1, RB1, REG1B, RET, ROS1, RYR2, SAGE1, SCN7A, SETD2, SI, SLC26A3, SLC4A10, SLC5A1, SLC6A5, SNTG1, SORCS3, SPTA1, STK11, TBX15, THSD7A, TIMD4, TMEM132D, TNN, TNR, TP53, TPTE, TRIM58, TRIML1, TRPC5, U2AF1, UNC5D, VPS13A

Column: NIHMS538716-supplement-4.xlsx-SuppTable3-SNV_indels-Gene
Caption: of somatic mutations in tumors collected from 17 patients with NSCLC (Table 1 and **Supplementary Table 3**)
Genes (48): ALK, APC, ATM, BRINP3, CACNA1E, CD5L, CDH18, CNGB3, CNTNAP5, CSMD3, EGFR, EPHA3, EPHA5, ERBB4, FGFR1, FGFR4, GALNT13, HCN1, HGF, HRAS, INHBA, KDR, KEAP1, KLHL1, KRAS, LRRC7, LTBP1, MET, NAV3, NF1, NRXN1, NTRK1, NTRK3, OBP2A, OR2T4, OR4A15, PDE4DIP, POM121L12, PTPRD, RB1, REG1B, RET, ROS1, STK11, THSD7A, TMEM132D, TP53, U2AF1

Column: NIHMS538716-supplement-4.xlsx-SuppTable3-Fusions-Gene_1
Caption: of somatic mutations in tumors collected from 17 patients with NSCLC (Table 1 and **Supplementary Table 3**)
Genes (6): CD74, EML4, FYN, KIF5B, ROS1, SLC34A2
